Source: Rummagene, which extracts columns of genes from supplementary tables. Genes are given as human symbols even where the study used another organism, and not in the table's order.

Genes (109): ABCC1, ABCD1, ABCD3, ACAA1, ACAA2, ACACA, ACADM, ACBD4, ACLY, ACOT13, ACOT8, ACOX2, ACSL1, ACSL4, ACTB, ADH1B, ADIPOR2, ADRB2, AGT, AKT1, ALDH1B1, ALDH3A2, ALOX5, ALOX5AP, AMACR, APOA1, APOE, APOO, C3, CA4, CBR1, CBR4, CD36, COG2, CS, CYP11B1, CYP1B1, CYP4B1, CYP4F3, DBI, DECR1, DECR2, DHCR7, ECI2, EDN1, ETFA, FAAH, FABP1, FABP3, FABP5, FADS3, FAS, FASN, GCDH, HADHB, HCCS, HPGD, HPGDS, HSD11B1, HSD17B12, HSD17B4, HSD17B7, ICAM1, IDH1, IGF1, IRS1, LEP, LGALS1, LMNA, LPXN, LTC4S, MAPKAPK2, MECR, MLYCD, MORC2, NDUFAB1, OLAH, OPN3, PCCA, PCCB, PCTP, PDK1, PDK2, PECR, PHYH, PLA2G4A, PLIN1, PPARA, PPARGC1A, PRKAG2, PTGES2, PTGES3, PTGIS, PTGS1, RBP4, RXRA, SCAP, SCARB2, SCD, SCP2, SLC17A5, SLC25A17, SLC25A20, SLC27A6, SLC2A4, SREBF2, TBXAS1, UCP3, VEGFA
Column: SYB2-20-e70052-s002.docx-0-gene

Genes (7): ACOT8, DECR1, OPN3, PCTP, PECR, PPARGC1A, SREBF2
Column: SYB2-20-e70052-s003.docx-0-mRNA

Genes (9): ACOT8, DECR1, FABP3, HSD17B7, OPN3, PCTP, PECR, PPARGC1A, SREBF2
Column: SYB2-20-e70052-s001.docx-0-mRNA

Genes (102): AR, ARID1A, ARID2, ARNT, ATF2, BCL11A, BHLHE40, BRD2, BRD3, BRD4, CEBPA, CEBPB, CHD4, CREB1, CTCF, CTCFL, E2F1, E2F4, E2F6, EBF1, EGR1, ELF1, ELK1, ELK4, EP300, ERG, ESR1, ESRRA, ETS1, ETV1, FLI1, FOS, FOSL1, FOSL2, FOXA1, FOXA2, GABPA, GATA1, GATA2, GATA3, GRHL2, HDAC1, HES2, HNF4A, IKZF1, IRF3, IRF4, JUN, JUNB, JUND, KMT2A, MAFK, MAX, MAZ, MED1, MITF, MYC, MYOD1, NELFA, NFE2L2, NFKB1, NFYA, NFYB, NOTCH1, NR2F1, NR2F2, NRF1, POLR2A, RAD21, RELA, REST, RFX5, RUNX1, RUNX1T1, RXRA, SMAD3, SMAD4, SMARCA4, SMARCC1, SMC3, SNAI2, SP1, SP2, SPI1, SRF, STAG1, STAT3, SUPT5H, TAL1, TBP, TCF12, TEAD1, TEAD4, TFAP2A, TFAP2C, TFAP4, USF1, USF2, YY1, ZEB1, ZNF24, ZNF384
Column: SYB2-20-e70052-s001.docx-0-TF

Paper: PMC12747248
